Paper: PMC9845723
Gene lists read by software from the paper's tables and supplementary files (Rummagene). Names were converted to human gene symbols, whatever the organism studied; row order is not kept.

Column: fpsyg-13-889063.nxml--Variables
Caption: 3.79 ± 0.672, 3.81 ± 0.643, 3.81 ± 0.665, and 3.82 ± 0.673, respectively. **Table 4**  Correlation resultsSECSPESPBSPSAHRSNIRSM
Genes (5): SPESP1, DNAJC5, HR, IBSP, INSR
